Paper: PMC11997038
Source: Rummagene, which extracts columns of genes from supplementary tables. Genes are given as human symbols even where the study used another organism, and not in the table's order.

Column: 41598_2025_97333_MOESM3_ESM.xlsx-table_1-Table_1_Protein_collections_within_MEbrown_of_wgcna
Genes (1765): AAK1, AASS, ABCB6, ABCC8, ABCD3, ABCG2, ABHD14B, ABHD17B, ABHD4, ABLIM2, ABR, ABTB2, ACAD11, ACAP3, ACBD3, ACBD5, ACBD6, ACOT7, ACOX1, ACOX2, ACP2, ACTL6A, ACTN2, ACTR3, ACTR3B, ACY3, ADAM9, ADAP1, ADCY1, ADCY9, ADD2, ADGRB1, ADGRB2, ADGRG1, ADGRL1, ADH5, ADIRF, AFG2B, AGAP1, AGAP2, AGAP3, AGFG2, AGO1, AGRN, AGTPBP1, AHCY, AHNAK2, AHSA1, AIFM1, AJM1, AK5, AKAP10, AKAP12, AKAP7, AKR1B1, AKR1C3, AKT3, ALDH3A2, ALG9, ALKBH4, ALKBH5, ALPL, AMFR, AMPH, ANK1, ANK2, ANK3, ANKH, ANKRD13D, ANKRD24, ANKS1A, ANKS1B, ANO6, ANP32E, ANPEP, ANXA5, ANXA7, AP2A1, AP2A2, AP2B1, AP2M1, AP2S1, AP3B1, AP3B2, AP3D1, AP3M2, AP3S1, AP3S2, APBA1, APLP1, APOOL, APPL2, ARAP1, ARF3, ARF5, ARFGAP1, ARFGAP3, ARFGEF2, ARFGEF3, ARFIP1, ARFIP2, ARHGAP23, ARHGAP32, ARHGAP36, ARHGAP4, ARHGAP44, ARHGAP45, ARHGDIB, ARHGEF17, ARHGEF2, ARHGEF26, ARHGEF37, ARHGEF40, ARHGEF6, ARHGEF7, ARHGEF9, ARID1B, ARIH2, ARMC1, ARPC4, ARPIN, ARPP19, ARRB1, ARRB2, AS3MT, ASAH1, ASAP1, ASAP2, ASCC1, ASF1A, ASIC1, ASPHD1, ASS1, ASTN1, ATAT1, ATCAY, ATG2B, ATL1, ATL2, ATP1A1, ATP1A3, ATP1B1, ATP2A2, ATP2B1, ATP2B2, ATP2B3, ATP5F1B, ATP5F1D, ATP5IF1, ATP5ME, ATP6AP1, ATP6V0A1, ATP6V0D1, ATP6V1A, ATP6V1B2, ATP6V1C1, ATP6V1D, ATP6V1E1, ATP6V1F, ATP6V1G2, ATP6V1H, ATP8A1, ATP8A2, AUH, AVL9, B2M, B3GLCT, BAG2, BAG5, BAIAP2, BASP1, BBS1, BBS2, BCAP31, BCAS3, BDH1, BECN1, BID, BIN1, BLOC1S3, BLTP1, BLVRB, BMERB1, BMPR2, BPGM, BPNT1, BRAF, BRAT1, BRD8, BRSK1, BRSK2, BSCL2, BSN, BST2, BTBD8, BTF3L4, BTN2A1, BTN3A3, BZW1, C12orf57, C1orf226, C2CD2L, C2CD4C, C4BPA, C4BPB, C5orf24, C6orf136, C7, C8B, C8orf90, C9orf72, C9orf78, CA1, CA11, CA4, CACNA1A, CACNA1B, CACNA1E, CACNA2D1, CACNA2D2, CACNA2D3, CACNB1, CACNB3, CACNB4, CACNG2, CACNG3, CACNG8, CAD, CADM1, CADM3, CADPS, CALB1, CALB2, CALCOCO1, CALCRL, CALD1, CALR, CAMK1, CAMK2A, CAMK2B, CAMK4, CAMKK1, CAMKK2, CAMKV, CAMSAP1, CAMSAP3, CANX, CAP2, CAPN2, CAPRIN1, CAPZA1, CARMIL2, CASKIN1, CASKIN2, CASP1, CASP3, CAT, CBARP, CBLL1, CBX8, CCDC177, CCDC25, CCDC92, CCK, CCNY, CCSAP, CD151, CD200, CD276, CD47, CD55, CD82, CDC37L1, CDC42BPA, CDC50A, CDH13, CDH2, CDH6, CDH8, CDK11B, CDK14, CDK2, CDK4, CDK5, CDK5RAP3, CDKL5, CDKN2AIP, CEND1, CENPB, CEP164, CEP170B, CES1, CGNL1, CHCHD2, CHCHD6, CHGB, CHML, CHN1, CHN2, CHP1, CHPT1, CHRM1, CIAO1, CISD1, CIT, CKMT1A, CLCN4, CLDN5, CLIC1, CLN5, CLP1, CLPP, CLSTN1, CLSTN3, CLTA, CLTB, CLTC, CLTCL1, CLU, CMPK1, CMPK2, CMTM3, CNKSR2, CNKSR3, CNNM2, CNNM3, CNOT2, CNOT9, CNR1, CNTN1, CNTN4, CNTNAP1, CNTNAP2, CNTNAP5, COBL, COG6, COL18A1, COL4A1, COL6A1, COL6A2, COL6A3, COMMD10, COMMD3, COMT, COMTD1, COPS5, COQ10A, CORO1A, CORO7, COX15, COX4I1, COX5A, COX6A1, COX6B1, COX7A2L, COX7B, COX7C, COXFA4, CPE, CPLX1, CPLX2, CPM, CPNE1, CPNE2, CPNE3, CPNE4, CPNE6, CPPED1, CPT1A, CPT1C, CPTP, CPVL, CRACD, CRACDL, CRELD1, CRIP1, CRMP1, CRNKL1, CRTC1, CRTC3, CRYAA, CRYAB, CRYM, CSK, CSTF2, CSTF2T, CTNNA1, CTNNA3, CTPS1, CTR9, CTSA, CUX1, CWC25, CXADR, CXorf38, CYB5A, CYB5R1, CYB5R2, CYBB, CYGB, CYLD, CYP2U1, CYP46A1, CYP51A1, CYSTM1, CYTH2, CYTH3, D2HGDH, DACT3, DAGLB, DBI, DCAF6, DCAKD, DCHS1, DCPS, DDAH2, DDHD1, DDR1, DDX19A, DENND4B, DERPC, DESI1, DGKB, DGKI, DGKQ, DGKZ, DHODH, DHRS1, DHX36, DIRAS2, DKK3, DLG2, DLG3, DLG4, DLG5, DLGAP1, DLGAP3, DLL3, DLST, DMTN, DMWD, DMXL2, DNAAF5, DNAH1, DNAJA3, DNAJA4, DNAJB2, DNAJB4, DNAJC5, DNAJC6, DNM1, DNM1L, DNPEP, DOC2A, DOCK7, DOCK9, DPAGT1, DPP10, DPP6, DPYS, DPYSL3, DPYSL5, DRG2, DTD2, DTNBP1, DUT, DYNC1I1, DYNC1I2, DYNLT3, EBNA1BP2, ECI1, EEF1A1, EEF1A2, EEF1E1, EEF2, EEFSEC, EEPD1, EFHD2, EFR3A, EFR3B, EGFR, EHBP1, EHD3, EIF1AX, EIF2B2, EIF5A2, EIF5B, EIF6, ELAC2, ELAVL2, ELAVL4, ELFN2, EML3, ENAH, ENO2, ENPP2, ENY2, EP400, EPB41, EPB41L1, EPB41L3, EPB42, EPDR1, EPHA4, EPHB6, EPHX1, EPHX4, EPN1, ERAP1, ERC2, ERGIC1, ERGIC3, ERH, ERLIN1, ERLIN2, ERP44, ESYT2, EXOG, EXOSC4, EZR, FABP3, FADS2, FAIM2, FAM120C, FAM131B, FAM167A, FAM171A2, FAM177A1, FAM241B, FAM81A, FARS2, FBLL1, FBP1, FBXL15, FBXL16, FBXO38, FBXO41, FBXO6, FCSK, FDXR, FEZ2, FGA, FGB, FGF12, FGG, FHAD1, FHOD1, FKBP1A, FLNB, FLOT2, FMR1, FN3K, FNTA, FRRS1L, FSD1, FSD1L, FYCO1, FYTTD1, GAA, GABARAPL1, GABBR1, GABBR2, GABRA1, GABRB1, GABRB2, GABRB3, GABRG2, GAD1, GAD2, GALC, GALE, GALK2, GAP43, GART, GAS7, GATB, GBA1, GBA2, GBP1, GCA, GCAT, GDA, GDAP1, GDAP1L1, GDE1, GEMIN5, GET1, GFOD1, GFRA2, GGA3, GGCT, GGT5, GGT7, GIGYF1, GIT1, GIT2, GLG1, GLS, GLYR1, GMDS, GMPR2, GMPS, GNA13, GNAI1, GNAO1, GNAZ, GNB1, GNB5, GNG2, GNG4, GNS, GOLGA8S, GOLIM4, GOLM1, GOLPH3, GOPC, GOT1, GOT2, GPC4, GPHN, GPI, GPKOW, GPR158, GPR17, GPRIN1, GPT, GRAMD1B, GRIA1, GRIA2, GRIA3, GRIA4, GRIN1, GRIN2B, GRK2, GRM1, GRM2, GRM3, GRM5, GRN, GSDME, GSK3A, GSKIP, GSTM1, GSTM5, GSTP1, GTF2F1, GTF3C4, GTPBP6, GUCY1A1, GUCY1A2, GUCY1B1, GUSB, GXYLT1, H1-10, H3-7, HAAO, HABP4, HACD3, HAGH, HAPLN4, HBD, HCN1, HCN2, HDDC3, HDHD3, HEATR5A, HEATR5B, HEBP2, HECW1, HECW2, HERC4, HEXA, HEXB, HGH1, HHATL, HID1, HIF1AN, HIKESHI, HK1, HLA-A, HLA-B, HLA-DRB3, HMBOX1, HMBS, HMGCL, HMGCLL1, HNRNPF, HOMER1, HOMER2, HOMER3, HP1BP3, HPCA, HPCAL1, HPCAL4, HPRT1, HRAS, HS2ST1, HSD17B11, HSD17B12, HSD17B4, HSD17B8, HSF1, HSPA12A, HSPA4L, HSPA5, HSPG2, HSPH1, HTATSF1, HYCC2, ICA1, ICAM5, IDE, IDH1, IDH3B, IDH3G, IFIT3, IFIT5, IFT140, IGF1R, IGLON5, IGSF21, IGSF8, IGSF9B, IK, IKBKB, ILDR2, IMPDH2, INPP4A, INPP5F, INPPL1, INSR, IPO4, IPO7, IPO8, IQSEC1, IQSEC2, IQSEC3, IRGQ, IRS2, ITGA5, ITGA6, ITGB5, ITIH5, ITPA, ITPKA, ITPR2, IVD, IVNS1ABP, IWS1, JAK1, JMJD6, KANK2, KATNB1, KCNA1, KCNA4, KCND3, KCNJ3, KCNJ9, KCNMA1, KCNQ2, KCTD16, KCTD4, KCTD7, KDM3B, KGD4, KHK, KIAA0513, KIAA1217, KIAA1549, KIAA1549L, KIAA2013, KIF13B, KIF3A, KLHL26, KLK8, KLKB1, KSR2, KTN1, L1CAM, L3HYPDH, LAMA2, LAMA5, LAMB2, LAMC1, LAMP5, LANCL2, LAP3, LARP6, LARP7, LCLAT1, LCMT1, LDHA, LGALSL, LGI1, LHPP, LIMK1, LIMS1, LINGO1, LIPF, LMAN1, LMBRD2, LMCD1, LMF2, LMNA, LMNB2, LMO7, LMTK3, LONRF2, LPCAT4, LPP, LRCH2, LRFN1, LRFN2, LRFN3, LRFN4, LRP1, LRRC41, LRRC7, LSAMP, LSM14B, LSM2, LSM6, LSS, LUC7L, LXN, LY6H, LYPLAL1, LYRM1, LYRM4, LYSMD1, LYSMD2, LZTS3, MACROD1, MACROD2, MACROH2A2, MADD, MAEA, MAGED2, MAN2C1, MAP1A, MAP1LC3A, MAP2, MAP2K1, MAP2K4, MAP3K10, MAP6, MAP7D2, MAPK14, MAPKAPK2, MAPRE1, MAPRE3, MAPT, MARCKS, MARK1, MARK4, MASP1, MAST1, MAST3, MBD1, MBOAT7, MCC, MCEE, MDH1, MDH2, ME3, MEGF8, MEN1, MEPCE, MESD, METAP2, METTL13, METTL14, METTL16, MFSD6, MGLL, MGRN1, MGST1, MICAL1, MID1, MIEN1, MIF4GD, MIPEP, MKRN2, MLEC, MLF2, MOB3A, MOCS3, MORN1, MPP3, MPP7, MPZL1, MRAS, MRE11, MROH1, MRPL11, MRPL22, MRPL3, MRPL30, MRPL35, MRPL4, MRPL45, MRPS22, MRPS25, MRPS31, MRTFB, MSH3, MSI2, MT-CO3, MT-ND4, MT-ND5, MTCL3, MTHFD1, MTHFR, MTMR12, MTMR3, MTPAP, MTSS2, MYADM, MYCBP, MYCL, MYD88, MYG1, MYH11, MYL6B, MYO10, MYO5A, MYOF, MYORG, NAA50, NAB1, NACAD, NAGA, NAMPT, NAPB, NAPEPLD, NAPRT, NARS2, NAV2, NBEA, NBN, NCALD, NCAPG, NCBP2, NCDN, NCEH1, NCK1, NCK2, NCOA7, NCS1, NDP, NDRG1, NDRG4, NDUFA10, NDUFA12, NDUFA13, NDUFA2, NDUFA6, NDUFA7, NDUFA8, NDUFA9, NDUFAF3, NDUFAF8, NDUFB10, NDUFB3, NDUFB5, NDUFB6, NDUFB7, NDUFB8, NDUFB9, NDUFC2, NDUFS1, NDUFS2, NDUFS3, NDUFS5, NDUFS7, NDUFS8, NDUFV1, NDUFV2, NECAB1, NECAB2, NECAB3, NECAP1, NECTIN1, NEDD4L, NEGR1, NEK9, NELFCD, NELL2, NES, NEU1, NF1, NFASC, NFAT5, NFKBIE, NFS1, NGEF, NHLRC2, NIBAN2, NID1, NID2, NIPSNAP3B, NKIRAS1, NMD3, NME3, NOL3, NOTCH1, NPC2, NPM1, NPTN, NPTX1, NPTXR, NPY, NR2C2AP, NR2F2, NR3C1, NRBP1, NRGN, NRXN1, NRXN3, NSDHL, NSF, NT5C, NT5C1A, NT5DC2, NT5DC3, NTNG2, NTPCR, NUB1, NUCB2, NUCKS1, NUCLEOLIN, NUDCD2, NUDCD3, NUDT1, NUDT11, NUDT14, NUDT16L1, NUDT3, NUDT4, NUMA1, NUMB, NUMBL, NUP133, NUP188, NUP37, NXF1, OAS3, OCRL, ODR4, OGDHL, OLFM1, OLFM2, OPA3, OPALIN, OPCML, OPTN, ORMDL3, OSTF1, OTUD6B, OTULIN, OXR1, P4HA1, P4HB, PACS1, PACSIN1, PAICS, PAK1, PAK3, PALD1, PALM, PALM2AKAP2, PALM3, PANK2, PAPSS2, PARP10, PARVA, PAWR, PBRM1, PBX1, PCBD2, PCDH1, PCDH10, PCDH19, PCDH7, PCDHGB7, PCDHGC3, PCDHGC5, PCID2, PCLO, PCNA, PCP4, PCSK1, PCSK1N, PCSK2, PCSK6, PDCD4, PDE1A, PDE2A, PDE4B, PDF, PDHA1, PDHB, PDIA3, PDIA4, PDK3, PDLIM3, PDXP, PES1, PEX10, PEX12, PEX14, PFAS, PFDN2, PFKP, PFN2, PGAP1, PGBD5, PGD, PGLS, PGM2L1, PGM3, PGP, PGPEP1, PHACTR1, PHACTR3, PHC2, PHF2, PHF20L1, PHF24, PHIP, PHKA1, PHKB, PHYHIP, PI4KA, PICK1, PIKFYVE, PIN1, PIP4K2C, PIP5K1C, PITHD1, PITPNC1, PITPNM2, PITPNM3, PKN1, PKN2, PLA2G6, PLCB3, PLCH2, PLCL2, PLCZ1, PLEKHA1, PLEKHO2, PLPP6, PLPPR4, PLSCR1, PLXNA1, PLXNA2, PLXNA4, PLXNB2, PLXND1, PM20D2, PMM1, PNMA6F, PNP, PNPT1, POFUT1, POGLUT3, POLDIP2, POLR2A, POLR2B, POLR2F, POLR2J, PON2, PPCS, PPFIA2, PPFIA3, PPFIA4, PPIB, PPM1E, PPM1F, PPM1H, PPME1, PPP1R14A, PPP1R18, PPP1R2, PPP1R9A, PPP2R2D, PPP2R5B, PPP2R5D, PPP2R5E, PPP3CA, PPP3CB, PPP3R1, PPP4R4, PRDX4, PRELP, PREP, PREPL, PREX1, PREX2, PRICKLE2, PRKAA2, PRKAR2B, PRKCD, PRKCE, PRKCG, PRKCI, PRKCSH, PRKD1, PRMT5, PRNP, PRP4K, PRPF19, PRPS1, PRRT1, PRRT2, PRRT3, PRXL2B, PSD, PSD3, PSMB10, PSMB8, PSMD10, PSME1, PSME2, PSPH, PTBP2, PTGR2, PTK2B, PTK7, PTMA, PTMS, PTP4A1, PTPN5, PTPN6, PTPN9, PTPRD, PTPRN, PTPRN2, PTPRS, PTPRT, PTRH1, PUM2, PXMP4, PYURF, QKI, QPCT, QPRT, RAB11FIP2, RAB11FIP5, RAB13, RAB15, RAB24, RAB31, RAB33A, RAB37, RAB3A, RAB3B, RAB3C, RAB4B, RABGGTB, RABL3, RAC3, RALYL, RANBP9, RAP1GAP, RAP1GAP2, RAP1GDS1, RAPGEF1, RAPGEF2, RAPGEF4, RAPH1, RASA2, RASA3, RASAL1, RASAL2, RASGRF2, RASSF2, RAVER1, RBBP7, RBFOX2, RBKS, RBM3, RBM39, RBP1, RCAN2, RCOR3, RDH14, RDX, REEP2, REEP6, RELA, RELCH, REPS2, RETREG2, RFK, RFTN1, RGS12, RGS7, RHOT1, RIC8A, RIGI, RIMBP2, RIMS1, RIMS2, RIMS3, RIN1, RIPOR1, RMDN1, RMDN3, RNF11, RNF126, RNF2, RNPEP, RNPS1, RO60, ROBO1, ROCK1, ROCK2, RPAP1, RPH3A, RPL12, RPL14, RPL17, RPL18, RPL18A, RPL21, RPL23, RPL27, RPL28, RPL32, RPL36, RPL36AL, RPL37A, RPL4, RPL6, RPL7, RPL8, RPRD2, RPS21, RPS27, RPS27A, RPS29, RPS4X, RPS6KA1, RPS7, RRAGA, RRAGD, RTN1, RTN3, RTN4R, RTN4RL2, RUVBL1, RWDD1, RYR2, S100A13, SACS, SAP18, SASH1, SATB2, SBF1, SBF2, SCAI, SCAMP1, SCAMP2, SCAMP5, SCD5, SCG2, SCG5, SCLY, SCN2A, SCN2B, SCN3B, SCN8A, SCO2, SCRIB, SCRN2, SDF2L1, SDHA, SDHD, SDSL, SEC23B, SEC24A, SEC24B, SEC63, SELENBP1, SELENOT, SELPLG, SEMA4A, SEMA4B, SEMA4D, SEPTIN10, SEPTIN3, SEPTIN5, SEPTIN6, SERAC1, SERF2, SERPINH1, SERPINI1, SESTD1, SETD7, SETDB1, SGIP1, SGPL1, SGSM1, SGTB, SH2D5, SH3BGRL3, SH3BP1, SH3BP2, SH3GL2, SH3GL3, SH3GLB2, SH3KBP1, SH3PXD2A, SHANK1, SHANK2, SHARPIN, SHD, SHISA4, SHISA7, SHISA9, SHMT2, SIK3, SIPA1L1, SIRPA, SIRPB1, SIRT5, SKP1, SLC12A5, SLC16A7, SLC17A6, SLC17A7, SLC1A2, SLC22A23, SLC25A1, SLC25A10, SLC25A11, SLC25A12, SLC25A14, SLC25A20, SLC25A22, SLC25A27, SLC25A36, SLC25A4, SLC25A46, SLC25A48, SLC25A5, SLC27A4, SLC2A1, SLC2A13, SLC2A3, SLC30A3, SLC41A3, SLC43A2, SLC4A1, SLC4A10, SLC4A3, SLC4A8, SLC60A1, SLC6A17, SLC6A7, SLC7A1, SLC7A14, SLC8A1, SLC8A2, SLC8A3, SLC9A1, SLC9A6, SLITRK2, SMAD1, SMAP2, SMARCB1, SMCR8, SMIM12, SMPD3, SMS, SMURF1, SNAP23, SNAP25, SNAP47, SNAP91, SNCA, SNCB, SNCG, SND1, SNX30, SNX32, SNX4, SOCS3, SON, SORBS2, SORBS3, SOWAHC, SOX6, SPARC, SPARCL1, SPATA2, SPCS1, SPCS2, SPG11, SPG7, SPIN1, SPON1, SPR, SPRYD4, SPRYD7, SPTA1, SPTB, SPTBN2, SPTBN4, SRCIN1, SRGAP3, SRI, SRPK1, SRPRB, SRR, SRSF6, SSBP1, SSH1, SSR1, SSR3, STARD10, STARD7, STAT3, STIM2, STIP1, STK11IP, STK16, STK32C, STK39, STMN1, STMN3, STMN4, STOM, STRN4, STUM, STX12, STX1A, STX1B, STX6, STXBP1, STXBP5, STXBP5L, STXBP6, SUCLA2, SULT4A1, SUMO1, SUMO3, SUPV3L1, SUSD5, SV2A, SV2B, SYAP1, SYBU, SYMPK, SYN1, SYN2, SYN3, SYNGAP1, SYNGR1, SYNGR3, SYNJ1, SYNPO, SYNPR, SYNRG, SYP, SYT1, SYT12, SYT17, SYT2, SYT5, SYT7, TAFA5, TAGLN3, TALDO1, TAMALIN, TANC1, TANC2, TANGO2, TAP1, TAP2, TAPBP, TAPT1, TARS1, TAX1BP1, TBC1D1, TBC1D10B, TBC1D24, TBC1D4, TBC1D5, TBCC, TBL2, TBXAS1, TCEAL6, TCOF1, TECPR1, TEX264, TFAM, TFIP11, TGFBI, THBS1, THEM6, THOC2, THUMPD3, THY1, THYN1, TIAM2, TIMM44, TIMM9, TIMP3, TKFC, TKT, TLN1, TLN2, TM9SF2, TMED8, TMEM100, TMEM106B, TMEM120A, TMEM121B, TMEM126A, TMEM132A, TMEM135, TMEM160, TMEM163, TMEM167A, TMEM178B, TMEM259, TMEM38A, TMEM87A, TMEM94, TMOD3, TMSB10, TMX1, TNS3, TOM1L2, TOMM70, TOR3A, TP53RK, TPBG, TPD52, TPD52L2, TPI1, TPP1, TPPP, TPPP3, TPRG1L, TRAF6, TRAFD1, TRAM1, TRAPPC10, TRAPPC12, TRAPPC2L, TRAPPC6B, TRHDE, TRIM21, TRIM3, TRIM32, TRIM46, TRIM47, TRIM56, TRIOBP, TRPV2, TSC22D2, TSPAN7, TSR1, TSSC4, TTBK1, TTC1, TTC7B, TTC9, TTC9B, TTL, TTLL12, TTPAL, TTYH3, TUB, TUBA8, TUBB, TUBB2B, TUBB4A, TUBG1, TUBGCP2, TUBGCP6, TWF2, TXN, U2AF1, UAP1L1, UBE2D3, UBE2I, UBE2K, UBE2M, UBE2O, UBE2Z, UBE3B, UBE4A, UBL4A, UBQLN4, UBXN1, UBXN6, UCHL1, UEVLD, UNC119B, UNC13A, UNK, UQCRFS1, UROS, USP12, USP14, USP31, USP47, VAMP1, VAMP2, VASN, VAT1L, VAV2, VAV3, VBP1, VCAM1, VCL, VDAC1, VEPH1, VGF, VSNL1, VSTM2A, VTI1A, VWA5A, VWA7, WASF1, WASHC4, WDFY2, WDR12, WDR13, WDR17, WDR19, WDR20, WDR37, WDR47, WDR5, WDR7, WNK2, WWOX, XIAP, XKR4, XPO5, XRCC1, YAP1, YIF1B, YJEFN3, YTHDC1, YWHAG, YWHAH, YWHAZ, ZBTB20, ZBTB49, ZC2HC1A, ZDHHC5, ZFP36L2, ZFPL1, ZNF22, ZNF365, ZNF787, ZNRD2, ZYX

Column: 41598_2025_97333_MOESM3_ESM.xlsx-table_2-Unnamed_2
Genes (6): AGRN, LAMC1, MYD88, NDUFB5, NDUFB9, NPM1

Column: 41598_2025_97333_MOESM3_ESM.xlsx-table_2-Unnamed_3
Genes (7): ARRB2, CPLX1, GNG2, GRIN1, MAP2K1, MT-ND5, PICK1

Column: 41598_2025_97333_MOESM3_ESM.xlsx-table_2-Unnamed_7
Genes (11): CACNA1A, COXFA4, FKBP1A, GRIA2, MGLL, NDUFA13, NDUFB7, NDUFV2, NPY, SNAP23, SYN2
